Paper: PMC10363146 (part 1 of 27)
Source: Rummagene, which extracts columns of genes from supplementary tables. Genes are given as human symbols even where the study used another organism, and not in the table's order.

Column: 41598_2023_38681_MOESM1_ESM.pdf-1-NFIL3
Caption: statistically significant increase of Myc in normal compared to tumour tissue (Supplementary file, Fig. **S1**)  Supplementary Information
Genes (13): ANKRD40 B3GNT5 CCL2 FCRL3 FOSL2 KLF6 MAFF MSH6 NFIL3 NUAK2 PFKFB3 PHLDA1 ZFP36L1

Column: 41598_2023_38681_MOESM1_ESM.pdf-1-ZFP36
Caption: statistically significant increase of Myc in normal compared to tumour tissue (Supplementary file, Fig. **S1**)  Supplementary Information
Genes (14): ADM ASAP1 DARS2 DDX50 EGR1 EIF4A1 ITPRIP KDM6B LATS2 MELTF RAN SOX7 TNFRSF10A TRIB1

Column: 41598_2023_38681_MOESM1_ESM.pdf-1-CCRN4L
Caption: statistically significant increase of Myc in normal compared to tumour tissue (Supplementary file, Fig. **S1**)  Supplementary Information
Genes (14): CDC42EP4 CWC22 CYRIB EMP1 ETS2 FXR1 GPN1 GTPBP4 KBTBD2 KLF10 MAP4K4 NUP153 WDR43 ZFP36

Column: 41598_2023_38681_MOESM1_ESM.pdf-1-JUNB
Caption: statistically significant increase of Myc in normal compared to tumour tissue (Supplementary file, Fig. **S1**)  Supplementary Information
Genes (13): AMMECR1L DDX21 DUSP1 DUSP5 GEMIN4 IARS1 MCMBP MIDN NFKBIA PLK2 RHOB SLC2A3 STC1

Column: 41598_2023_38681_MOESM1_ESM.pdf-1-MCL1
Caption: statistically significant increase of Myc in normal compared to tumour tissue (Supplementary file, Fig. **S1**)  Supplementary Information
Genes (13): ABL2 AGO2 EIF2S3 FOSL2 HNRNPA3 IRAK2 JUN KPNB1 NOCT RIOK1 SF1 SLC2A14 URB2

Column: 41598_2023_38681_MOESM1_ESM.pdf-1-KLF10
Caption: statistically significant increase of Myc in normal compared to tumour tissue (Supplementary file, Fig. **S1**)  Supplementary Information
Genes (13): ADAM17 ADAMTS1 DUSP1 FOXC2 GMPS GPR135 JUNB LONRF3 MRPL3 NOLC1 RHOB SPRY1 STC1

Column: 41598_2023_38681_MOESM1_ESM.pdf-1-RIOK1
Caption: statistically significant increase of Myc in normal compared to tumour tissue (Supplementary file, Fig. **S1**)  Supplementary Information
Genes (13): ADAMTS1 ETS1 FOS HBEGF LONRF3 NUCLEOLIN PPRC1 PTPN12 SLC2A14 SLC2A3 SPRY1 UTP25 VDAC2

Column: 41598_2023_38681_MOESM1_ESM.pdf-1-NOLC1
Caption: statistically significant increase of Myc in normal compared to tumour tissue (Supplementary file, Fig. **S1**)  Supplementary Information
Genes (11): DDX3X HAUS6 HEATR1 HES1 KLF6 NR4A3 PNO1 PRXL2C SOCS3 TEX10 TNFRSF10A

Column: 41598_2023_38681_MOESM1_ESM.pdf-1-DDX21
Caption: statistically significant increase of Myc in normal compared to tumour tissue (Supplementary file, Fig. **S1**)  Supplementary Information
Genes (12): B3GNT5 DUSP6 ETS1 GPR4 HBEGF KLF4 PTP4A1 PUM3 SDE2 STAT3 THBS1 URB2

Column: 41598_2023_38681_MOESM1_ESM.pdf-1-PPRC1
Caption: statistically significant increase of Myc in normal compared to tumour tissue (Supplementary file, Fig. **S1**)  Supplementary Information
Genes (11): ATF3 BHLHE40 FOXC2 HNRNPF IARS2 LATS2 MCL1 PRXL2C SRSF3 UTP25 WDR43

Column: 41598_2023_38681_MOESM1_ESM.pdf-1-CSRNP1
Caption: statistically significant increase of Myc in normal compared to tumour tissue (Supplementary file, Fig. **S1**)  Supplementary Information
Genes (10): CHD1 CSRNP1 EMP1 FOS HNRNPK NUP98 PFKFB3 RPL7L1 SPRY2 SRSF7

Column: 41598_2023_38681_MOESM1_ESM.pdf-316-CEBPB
Caption: statistically significant increase of Myc in normal compared to tumour tissue (Supplementary file, Fig. **S1**)  Supplementary Information
Genes (7): ANGPTL7 GBP1 LRRC59 MTCL3 NLRP3 SFRP4 SPHK1

Column: 41598_2023_38681_MOESM1_ESM.pdf-316-TUBA1A
Caption: statistically significant increase of Myc in normal compared to tumour tissue (Supplementary file, Fig. **S1**)  Supplementary Information
Genes (8): CCDC80 FJX1 FSCN1 HAS1 PDLIM7 PTPN1 SELE TM4SF4

Column: 41598_2023_38681_MOESM1_ESM.pdf-316-SERPINH1
Caption: statistically significant increase of Myc in normal compared to tumour tissue (Supplementary file, Fig. **S1**)  Supplementary Information
Genes (8): CCIN CD276 COL8A1 GPRIN1 MEX3D SYNC WIF1 ZYX

Column: 41598_2023_38681_MOESM1_ESM.pdf-316-FSTL3
Caption: statistically significant increase of Myc in normal compared to tumour tissue (Supplementary file, Fig. **S1**)  Supplementary Information
Genes (8): ASCL1 COL16A1 COMP CSF1 HS3ST1 RCN3 RRAD SPON2

Column: 41598_2023_38681_MOESM1_ESM.pdf-316-TMEM217
Caption: statistically significant increase of Myc in normal compared to tumour tissue (Supplementary file, Fig. **S1**)  Supplementary Information
Genes (8): ADAMTS2 AKAP12 COL5A1 DLGAP1 ELN GLIPR2 IL6 THBS2

Column: 41598_2023_38681_MOESM1_ESM.pdf-316-ZSWIM4
Caption: statistically significant increase of Myc in normal compared to tumour tissue (Supplementary file, Fig. **S1**)  Supplementary Information
Genes (8): ADGRB2 ARL4C CXCL3 DLGAP4 HK3 KRT86 MAP7D1 TNFRSF1A

Column: 41598_2023_38681_MOESM1_ESM.pdf-316-GDF5
Caption: statistically significant increase of Myc in normal compared to tumour tissue (Supplementary file, Fig. **S1**)  Supplementary Information
Genes (8): BCL2A1 C1QTNF6 COL11A1 COL1A2 ICAM4 MDK TIMP1 TUBB3

Column: 41598_2023_38681_MOESM1_ESM.pdf-316-HAPLN3
Caption: statistically significant increase of Myc in normal compared to tumour tissue (Supplementary file, Fig. **S1**)  Supplementary Information
Genes (8): CCL4 CMTM3 FNDC1 HELZ2 MMP14 PDLIM1 PLAUR UGCG

Column: 41598_2023_38681_MOESM1_ESM.pdf-316-CXCL1
Caption: statistically significant increase of Myc in normal compared to tumour tissue (Supplementary file, Fig. **S1**)  Supplementary Information
Genes (7): ATP1A3 COL1A1 EMILIN2 NDUFAF7 SYCE1L TRH TYMP

Column: 41598_2023_38681_MOESM1_ESM.pdf-316-CDC42EP1
Caption: statistically significant increase of Myc in normal compared to tumour tissue (Supplementary file, Fig. **S1**)  Supplementary Information
Genes (8): IFFO2 IGFN1 NUMBL PCOLCE PLEKHO2 PVR TNFSF9 TWIST2

Column: 41598_2023_38681_MOESM1_ESM.pdf-316-CITED4
Caption: statistically significant increase of Myc in normal compared to tumour tissue (Supplementary file, Fig. **S1**)  Supplementary Information
Genes (8): COL3A1 CXCL6 HCN1 KRTAP1-1 MFAP5 PODNL1 SPSB1 WNT2B

Column: 41598_2023_38681_MOESM1_ESM.pdf-317-Unnamed_0
Caption: statistically significant increase of Myc in normal compared to tumour tissue (Supplementary file, Fig. **S1**)  Supplementary Information
Genes (25): ADAMTS12 ANKRD13B CCKBR CNKSR2 CNN2 CTXN1 DAPK3 EXT1 FGFR1 GPR84 IL18BP KIF3C MAMLD1 MEX3A MICAL2 OR2B11 OSCAR PAQR4 PROCR RGS1 SERPING1 SIGLEC1 SLCO5A1 TWIST1 TYROBP

Column: 41598_2023_38681_MOESM1_ESM.pdf-317-Unnamed_1
Caption: statistically significant increase of Myc in normal compared to tumour tissue (Supplementary file, Fig. **S1**)  Supplementary Information
Genes (27): ACKR1 ATP8B2 C1S C5AR1 CD177 CLEC11A DOK2 FUT4 GATA6 GNAI2 GNL2 GUCY1A2 IER5 LCP2 MATN3 MEIS3 MMP11 NGFR PLEKHO1 PRAG1 RARA RASA3 SFRP2 SH2D5 SOX9 TP53BP2 TRIM43

Column: 41598_2023_38681_MOESM1_ESM.pdf-317-Unnamed_2
Caption: statistically significant increase of Myc in normal compared to tumour tissue (Supplementary file, Fig. **S1**)  Supplementary Information
Genes (27): AHNAK2 CAMK2N2 CD300C CD300LB CKAP4 COL4A2 FGR GPC4 LOXL1 MAP7D3 MMP2 NID2 PIM1 PLB1 PRR7 RRS1 SCARF2 SCGN SDS SHISA5 TMPRSS11D TNFRSF10B TREM1 TRIM48 TSKS TTLL7 VASP

Column: 41598_2023_38681_MOESM1_ESM.pdf-317-Unnamed_3
Caption: statistically significant increase of Myc in normal compared to tumour tissue (Supplementary file, Fig. **S1**)  Supplementary Information
Genes (26): BMP1 C1QTNF1 CADM3 CIROZ CNIH2 CSNK1E FHL3 GDPD5 KRT33B LRRC25 LRRN1 MGP NABP1 NFIX NNMT NPW NT5DC3 PLA2G2A RBM46 RND3 S1PR2 SERPINF1 TFE3 TIPE3 TNFSF13B TUBB6

Column: 41598_2023_38681_MOESM1_ESM.pdf-317-Unnamed_4
Caption: statistically significant increase of Myc in normal compared to tumour tissue (Supplementary file, Fig. **S1**)  Supplementary Information
Genes (26): AEN ARSI CD300LF CD72 CFP CPA4 CXCL16 GALNT5 IFITM2 IRF8 KLF16 LILRB2 MAGED4 MARCKSL1 NFKBIE NLGN2 OXTR PDGFRL RHOU RUBCNL SBNO2 SLC27A3 SULT1C4 TAGLN2 UNC5A VCAM1

Column: 41598_2023_38681_MOESM1_ESM.pdf-317-Unnamed_5
Caption: statistically significant increase of Myc in normal compared to tumour tissue (Supplementary file, Fig. **S1**)  Supplementary Information
Genes (26): AEBP1 ANKRD1 B4GALT5 C11orf24 C1orf198 CD248 CLCF1 CLEC12A COL6A2 EFEMP2 FCN1 HLA-DQA2 ISLR KRT80 LY6H MTA2 PLEK RASSF2 RIPK2 S100A16 SAMD14 SEMA7A SERPINB9 STAC3 THEMIS2 WAS

Column: 41598_2023_38681_MOESM1_ESM.pdf-317-Unnamed_6
Caption: statistically significant increase of Myc in normal compared to tumour tissue (Supplementary file, Fig. **S1**)  Supplementary Information
Genes (26): ADAM19 ARHGAP17 ASPHD1 C1QA CABYR CNTNAP1 DTX3L EFHD2 EMP3 KLK8 MKX NFKBIZ NRBP1 OLFML2B OSR1 PLSCR3 PODN PRAM1 PTRH2 RBM24 RIN1 TLE1 TMSB10 TRPV2 YWHAH ZDHHC18

Column: 41598_2023_38681_MOESM1_ESM.pdf-317-Unnamed_7
Caption: statistically significant increase of Myc in normal compared to tumour tissue (Supplementary file, Fig. **S1**)  Supplementary Information
Genes (25): CARS1 CAVIN3 CCL18 CDH22 CREB5 CYP21A2 FCAR FPR1 GBP2 HNRNPCL1 IGF1 LRRN4 MYRF NFKB2 POGLUT2 RAP2B SACS SCX SLC9B2 TAP1 TGFB3 TNXB TPRG1 UBE2I UBE2S

Column: 41598_2023_38681_MOESM1_ESM.pdf-317-Unnamed_8
Caption: statistically significant increase of Myc in normal compared to tumour tissue (Supplementary file, Fig. **S1**)  Supplementary Information
Genes (26): ANXA1 CD74 CFB CHRM1 DMRT1 FSTL1 HSPB8 IL4R INAFM1 ITGAX KCNT2 LGALS9 LILRA6 MAP3K12 MAP3K8 MED17 MMP19 PML PPP1R2C PRICKLE1 PXDN RFTN1 RHBDF2 SLC35C1 ZNF365 ZNF469

Column: 41598_2023_38681_MOESM1_ESM.pdf-317-Unnamed_9
Caption: statistically significant increase of Myc in normal compared to tumour tissue (Supplementary file, Fig. **S1**)  Supplementary Information
Genes (27): ABCB4 BTBD19 CEBPD CIMAP1B CRP DNAJB11 FADS3 GNA15 GRAMD1A GZMB HEYL HRH1 IFI16 IL1R1 KCNA6 LGALS9C MLKL NINJ2 PLAC8 PLD2 ROPN1L RXFP2 SBSPON SLC38A8 TGFB1I1 TNFRSF1B TPM1

Column: 41598_2023_38681_MOESM1_ESM.pdf-317-Unnamed_10
Caption: statistically significant increase of Myc in normal compared to tumour tissue (Supplementary file, Fig. **S1**)  Supplementary Information
Genes (27): ADAMTSL4 BATF CCN4 CDV3 CIMAP1C COL5A2 GPR37 HNRNPAB IRF7 MDFI MEGF6 MILR1 MTCL1 MYOZ3 NKAIN4 P3H1 PTX3 RAB32 SAMD4A SCG2 SOD2 STING1 TAC1 THBS4 TICAM1 TWF2 UPP1

Column: 41598_2023_38681_MOESM1_ESM.pdf-318-Unnamed_0
Caption: statistically significant increase of Myc in normal compared to tumour tissue (Supplementary file, Fig. **S1**)  Supplementary Information
Genes (26): ADGRG3 AKIRIN2 ARF6 BEAN1 CD44 CFL1 CST7 DAW1 DCLK1 DEGS1 DPPA2 DYRK2 HABP2 HNRNPA0 HOMER3 INPP1 KLF7 KRTAP2-1 MICAL1 MN1 MYD88 PLTP PRRX2 PSTPIP2 SH3PXD2B SLA

Column: 41598_2023_38681_MOESM1_ESM.pdf-318-Unnamed_1
Caption: statistically significant increase of Myc in normal compared to tumour tissue (Supplementary file, Fig. **S1**)  Supplementary Information
Genes (27): ADAM12 CCRL2 CD80 CDH23 CTTNBP2NL DACT1 FKBP1A FZD1 GLIPR1 HAVCR1 HKDC1 JAK3 KCNQ3 LAMP5 MSC MT1A MTHFD2 MYBL1 NOP2 PFN1 PRRX1 PTCH2 SH3BGRL3 SLIT3 TAMALIN ULBP2 WBP1L

Column: 41598_2023_38681_MOESM1_ESM.pdf-318-Unnamed_2
Caption: statistically significant increase of Myc in normal compared to tumour tissue (Supplementary file, Fig. **S1**)  Supplementary Information
Genes (27): ADCY7 ADGRG1 ALDH1L2 CCL3 CD3E CEACAM21 CFH COL18A1 CSPG5 DDX5 DOK1 DPEP2 F12 HTRA3 IFNGR2 ITK LSP1 MMP23B MYO1F NLRP12 PPFIBP1 PYCARD SACK1G SERTM1 TIMP2 TNFSF8 VSTM1

Column: 41598_2023_38681_MOESM1_ESM.pdf-318-Unnamed_3
Caption: statistically significant increase of Myc in normal compared to tumour tissue (Supplementary file, Fig. **S1**)  Supplementary Information
Genes (27): ADAMTS7 CD151 CDCA4 CX3CL1 FBN1 HLA-DQB2 IL7R IRF9 ISG20 KLF2 LDLRAD3 LILRA4 LILRB3 LRAT MT2A NAV3 NLRC5 PIGR PTGIR RAB35 RHOH RRAS SFN SRPX THBS3 TMEM233 TSPAN18

Column: 41598_2023_38681_MOESM1_ESM.pdf-318-Unnamed_4
Caption: statistically significant increase of Myc in normal compared to tumour tissue (Supplementary file, Fig. **S1**)  Supplementary Information
Genes (27): BAX BBC3 C19orf38 C1RL CD5 CENPW CILP2 CNKSR3 DPYSL4 FBLIM1 GMIP JAML KRT18 MMP16 NFAM1 PCDHB14 PMP22 RASAL3 RELA RSPO1 SERPINA3 SERPINE2 SRSF12 TRABD2A TUBA1B UTF1 YBX3

Column: 41598_2023_38681_MOESM1_ESM.pdf-318-Unnamed_5
Caption: statistically significant increase of Myc in normal compared to tumour tissue (Supplementary file, Fig. **S1**)  Supplementary Information
Genes (26): C1QC CCDC184 CFTR COL6A1 CORO7 FAM180B FCGR1A FGF21 GLI1 HCK HLA-DOA HM13 IFITM1 INHBA ITGB3 LILRA5 MAN2B1 MFGE8 MX2 NR0B1 ODAD2 PSTPIP1 RGS19 RIMS4 SELPLG TCF7

Column: 41598_2023_38681_MOESM1_ESM.pdf-318-Unnamed_6
Caption: statistically significant increase of Myc in normal compared to tumour tissue (Supplementary file, Fig. **S1**)  Supplementary Information
Genes (26): BMPER C3AR1 CAVIN1 CD6 CDH24 CRISPLD2 CSF3R CTSZ GPR171 GPSM3 KRT8 LTBP2 MATN4 MCUB MEGF11 NCF2 PAPLN PARVG PIWIL4 PSG1 PYCR1 SIX3 SRM TBXAS1 UTP14A VIPR2

Column: 41598_2023_38681_MOESM1_ESM.pdf-318-Unnamed_7
Caption: statistically significant increase of Myc in normal compared to tumour tissue (Supplementary file, Fig. **S1**)  Supplementary Information
Genes (26): BASP1 BCL3 BRINP2 C1QB C1orf162 CD300E CD69 CSF2RA DUSP10 FERMT3 FGD2 FMNL1 GLI2 GRK6 IGFBP6 ITGBL1 KIF7 LILRA2 LILRB4 LRFN5 MANF MAPK7 MESP2 MIDN NAMPT PTCRA

Column: 41598_2023_38681_MOESM1_ESM.pdf-318-Unnamed_8
Caption: statistically significant increase of Myc in normal compared to tumour tissue (Supplementary file, Fig. **S1**)  Supplementary Information
Genes (27): AGFG1 ANTXR1 C10orf105 CCN2 CD14 CD86 CRYGD DISP3 EHBP1L1 ELF4 EMILIN1 EPSTI1 FBLN1 GMFG HTR3A IFNAR2 IL4I1 KCNK6 LST1 MC1R MEX3C MFRP NBL1 NOP56 PTP4A3 RAC2 SHF

Column: 41598_2023_38681_MOESM1_ESM.pdf-318-Unnamed_9
Caption: statistically significant increase of Myc in normal compared to tumour tissue (Supplementary file, Fig. **S1**)  Supplementary Information
Genes (27): ADAMTS3 ALOX5 C1QTNF2 CASP4 CD40LG CD63 CDKN3 DUSP8 EPB41L2 GAB2 HIVEP3 HLA-DPB1 JADE1 KCTD4 LBR LGALS1 MAP1LC3C MMP17 NCF1 PDIA4 RASSF5 SCGB1D4 SLC15A3 TNFSF10 TUBA1C ZFPM2 ZMYND15

Column: 41598_2023_38681_MOESM1_ESM.pdf-318-Unnamed_10
Caption: statistically significant increase of Myc in normal compared to tumour tissue (Supplementary file, Fig. **S1**)  Supplementary Information
Genes (27): ARHGAP15 CCDC50 CDH6 CDON DTX2 FCER1G FEZ1 FPR2 GDF1 GJA1 HCLS1 HCST HLA-B INMT LILRB1 MXRA8 NECTIN2 OLFM4 PTGFRN RETN SDC3 SIGLEC9 SLC2A10 SPI1 STXBP1 TMEM119 YWHAG

Column: 41598_2023_38681_MOESM1_ESM.pdf-319-Unnamed_1
Caption: statistically significant increase of Myc in normal compared to tumour tissue (Supplementary file, Fig. **S1**)  Supplementary Information
Genes (25): AOAH ARL4A CCN5 CD3D CSF2RB CSF3 CTLA4 HLA-DMA IFI35 IRF1 ITPRIP LAIR1 LY86 MYH9 NFIL3 NMNAT2 NUDT11 PKDCC R3HDM4 RAB31 RBP1 SVIL TNNT3 TRIM21 VEGFC

Column: 41598_2023_38681_MOESM1_ESM.pdf-319-Unnamed_2
Caption: statistically significant increase of Myc in normal compared to tumour tissue (Supplementary file, Fig. **S1**)  Supplementary Information
Genes (27): ARHGDIA CD200 CDKN2A CXCL11 CYP19A1 CYP2C9 EEPD1 EPN2 FHL1 GOLGA7B GTF2E2 IL32 IMPDH2 KCTD5 LRRC41 NAALADL1 NECAP2 OSMR PARP9 PHC2 PIK3R5 PLA2G7 PPP1R15B SLAMF1 SMAP2 TLR2 ZFP36

Column: 41598_2023_38681_MOESM1_ESM.pdf-319-Unnamed_3
Caption: statistically significant increase of Myc in normal compared to tumour tissue (Supplementary file, Fig. **S1**)  Supplementary Information
Genes (27): CACNB3 CD28 CEP112 COLGALT1 ETV6 GAB3 HLA-E LAPTM5 LIX1L NME1-NME2 NOCT NOLC1 PCDHGC3 RELL1 RPIA SAMHD1 SDC4 SH2D2A SLC24A4 SMURF1 SOX4 SULF1 TIGIT TNFRSF12A TRPM2 WIPF1 YPEL4

Column: 41598_2023_38681_MOESM1_ESM.pdf-319-Unnamed_4
Caption: statistically significant increase of Myc in normal compared to tumour tissue (Supplementary file, Fig. **S1**)  Supplementary Information
Genes (26): AGAP2 ALPK2 ANXA2 BIRC3 CAMSAP1 CARHSP1 CCN1 DDX21 FBXL12 FFAR2 GRIA1 GTPBP2 GZMM KRT23 LY96 METTL21C MMP25 NPDC1 PRC1 PSMB10 RGL4 SLAMF8 SMCO2 TGFB2 TP53 UBAP1

Column: 41598_2023_38681_MOESM1_ESM.pdf-319-Unnamed_5
Caption: statistically significant increase of Myc in normal compared to tumour tissue (Supplementary file, Fig. **S1**)  Supplementary Information
Genes (26): ALOX5AP BEST1 BTK BYSL CALHM6 CASP1 CNR1 COL15A1 DNAJC2 DTNA GXYLT2 HIVEP1 HP IL12RB1 ITGB2 LRIT2 LRP1 MED26 POLR3D POU2F2 PPIB SEC24D SH3RF3 SORBS2 TRANK1 UCN2

Column: 41598_2023_38681_MOESM1_ESM.pdf-319-Unnamed_6
Caption: statistically significant increase of Myc in normal compared to tumour tissue (Supplementary file, Fig. **S1**)  Supplementary Information
Genes (25): ARHGAP30 ARRB2 BMP15 CEACAM3 CHI3L2 CHSY3 CRACR2A DEF6 ELK3 GFPT2 IL21R ITGAL JUND KIAA0930 KRT33A KRT75 LYZ MYADM PLAAT4 PLAC9 PPRC1 RIN3 RRP12 TEAD3 TSC22D2

Column: 41598_2023_38681_MOESM1_ESM.pdf-319-Unnamed_7
Caption: statistically significant increase of Myc in normal compared to tumour tissue (Supplementary file, Fig. **S1**)  Supplementary Information
Genes (25): ADAMTS4 APBB1IP B3GNT7 CD4 CORO1A DCUN1D3 DPYSL3 EFEMP1 ENAH EPHA7 FBLN7 FCGR2A HERPUD2 KPNA2 LEFTY2 LIMK1 LSR MYO1G NLGN4X PATE4 PIMREG PRG4 RASSF1 TMEM39B WASF1

Column: 41598_2023_38681_MOESM1_ESM.pdf-319-Unnamed_8
Caption: statistically significant increase of Myc in normal compared to tumour tissue (Supplementary file, Fig. **S1**)  Supplementary Information
Genes (27): ADPRS AXL BEND6 C5orf58 CD7 CLDN1 CSRNP1 FKBP10 GGT5 GRID1 HAMP HAVCR2 IFNGR1 JUNB KMT5A LILRA1 NCF4 NKIRAS2 OMD PHETA1 RCVRN S1PR4 SIPA1L2 TEDC1 TRAT1 TSHZ3 TXLNB

Column: 41598_2023_38681_MOESM1_ESM.pdf-319-Unnamed_9
Caption: statistically significant increase of Myc in normal compared to tumour tissue (Supplementary file, Fig. **S1**)  Supplementary Information
Genes (27): APOBEC3F CCL5 CEMIP CHPF2 DAPL1 DDAH2 EDN2 GLDN HAS2 HLA-A HSP90B1 IL10RA IL1B KCTD10 KLF6 LCP1 LPGAT1 LYPD1 MCL1 PRSS23 PYHIN1 RAB42 SLAMF6 TEAD4 TTC39C VSIR WNT6

Column: 41598_2023_38681_MOESM1_ESM.pdf-319-Unnamed_10
Caption: statistically significant increase of Myc in normal compared to tumour tissue (Supplementary file, Fig. **S1**)  Supplementary Information
Genes (24): BMAL2 CBFB CCNK CD101 CDHR1 CMTM7 CNGB1 CRYBB1 EIF4A1 FOSB FPR3 GNL3 HUS1B KLHL29 LAT2 MUC12 P3H3 PMM2 RGS4 SEL1L3 STS SYT11 TRIM38 TRIM47

Column: 41598_2023_38681_MOESM1_ESM.pdf-319-Unnamed_11
Caption: statistically significant increase of Myc in normal compared to tumour tissue (Supplementary file, Fig. **S1**)  Supplementary Information
Genes (21): ACTN4 ADCY2 ARL8A CD96 CSTA DOCK2 ICOS KCTD11 KLF10 MYO9B PALD1 PCDHGA5 SERPINB1 SLC52A2 SSTR4 STAB1 TES TNFRSF9 TPM3 VAV1 WNT5B

Column: 41598_2023_38681_MOESM1_ESM.pdf-320-SLC2A3
Caption: statistically significant increase of Myc in normal compared to tumour tissue (Supplementary file, Fig. **S1**)  Supplementary Information
Genes (9): DNTTIP2 ELOVL5 EPHA2 ETF1 LDB2 SEH1L SLC35F1 TAF5L TLNRD1

Column: 41598_2023_38681_MOESM1_ESM.pdf-320-XIRP1
Caption: statistically significant increase of Myc in normal compared to tumour tissue (Supplementary file, Fig. **S1**)  Supplementary Information
Genes (24): ACLY ANGPTL4 ANKRD40 AREG BMP2 CA9 CDC42SE1 CNN3 EMP1 FAM110D FILIP1L FLNA HIC1 KCNE4 KCTD15 LMCD1 MCAM PELO RBM7 RIOK1 SEMA4C SH2D3C SPRY4 ZNF496

Column: 41598_2023_38681_MOESM1_ESM.pdf-320-F2RL3
Caption: statistically significant increase of Myc in normal compared to tumour tissue (Supplementary file, Fig. **S1**)  Supplementary Information
Genes (26): ARID5B CLEC1A COL5A3 DIPK2B ERF FOS GEM KLF4 LMTK1 LZTS1 NRAS NUP62 P2RY8 PDE4B PHF13 PPP1R15A PRR16 SERTAD2 SH2B3 SHANK3 SLC35G2 SPRY2 TAF4B TAL1 TBCCD1 TMEM255B

Column: 41598_2023_38681_MOESM1_ESM.pdf-320-SERTAD1
Caption: statistically significant increase of Myc in normal compared to tumour tissue (Supplementary file, Fig. **S1**)  Supplementary Information
Genes (26): ACBD3 ADAMTS1 APOBEC3A CFLAR CHSY1 DEPP1 DYRK3 EPAS1 FOSL1 JUN NEDD4 NRP1 PANX1 PCBP1 PDGFRB PFKFB3 RNF19A RNF19B SLFN11 SRGN STX11 SYDE1 TRA2B TSR1 UCK2 URB2

Column: 41598_2023_38681_MOESM1_ESM.pdf-320-SNAI1
Caption: statistically significant increase of Myc in normal compared to tumour tissue (Supplementary file, Fig. **S1**)  Supplementary Information
Genes (25): ABL2 ACTN1 BNIP3L BTN2A1 CACNA1C CEP170 CHD1 FAM219A HBEGF INHBB MSANTD3 NEDD9 NUP58 PHLDA1 PLEKHG2 PLK3 PNRC1 PRDM1 PUM3 RSU1 SPRY1 STC1 SYNCRIP VEGFA YRDC

Column: 41598_2023_38681_MOESM1_ESM.pdf-320-SOCS3
Caption: statistically significant increase of Myc in normal compared to tumour tissue (Supplementary file, Fig. **S1**)  Supplementary Information
Genes (26): ADA ASAP1 B3GNT5 BCL9L CD36 CD93 DDX3X DGKD DLC1 EEIG2 FOXC2 GNAI3 GPR4 ICAM1 LRRC70 MAP4K4 MCMBP PLEKHG1 POLR1E PPP1R18 RNF145 SDE2 SLC10A6 SPART STC2 STEAP4

Column: 41598_2023_38681_MOESM1_ESM.pdf-320-CCL2
Caption: statistically significant increase of Myc in normal compared to tumour tissue (Supplementary file, Fig. **S1**)  Supplementary Information
Genes (24): AGO2 COL6A3 CSPG4 DLL4 EBF1 EIF2S1 HIVEP2 INKA2 KBTBD2 LATS2 LHFPL6 LRRC8A MAT2A MSN NIFK PITPNB PYGL RAPGEF5 RBMS1 RNF122 SEC23A SPRED2 UBC WTAP

Column: 41598_2023_38681_MOESM1_ESM.pdf-320-THBS1
Caption: statistically significant increase of Myc in normal compared to tumour tissue (Supplementary file, Fig. **S1**)  Supplementary Information
Genes (25): ADM APOLD1 ARID5A BATF3 BAZ1A CALD1 CDKN2B CWC22 EGLN3 HEPH HNRNPK MAP3K14 MB21D2 MEDAG NID1 NOP14 PTPRE ROBO4 S1PR1 SERPINE1 SGK1 SPARC TEX10 TNFRSF10D VIM

Column: 41598_2023_38681_MOESM1_ESM.pdf-320-C9orf21
Caption: statistically significant increase of Myc in normal compared to tumour tissue (Supplementary file, Fig. **S1**)  Supplementary Information
Genes (24): AFAP1 BHLHE40 CDK17 CORO1C EGR3 ENPP3 ETS1 GNB1 GRK5 GTPBP4 ITGA5 ITPKC LRRC32 MAFF NFKB1 NUCLEOLIN PPP2R2A RBM8A RBMXL1 RIPK1 TNFRSF4 TRPC4 UTP25 ZNF267

Column: 41598_2023_38681_MOESM1_ESM.pdf-320-ETS2
Caption: statistically significant increase of Myc in normal compared to tumour tissue (Supplementary file, Fig. **S1**)  Supplementary Information
Genes (25): ABCE1 AMMECR1L CAVIN2 CSGALNACT2 CXCL2 DDX50 DENND5A DUSP14 GIMAP5 GNA13 GPR176 GPR183 HBB LIF NOTCH4 NR4A3 PIEZO1 PTPN12 RAI14 RELB RGL1 SLC25A32 SMTN TNFRSF10A ZBTB21

Column: 41598_2023_38681_MOESM1_ESM.pdf-320-TNFAIP3
Caption: statistically significant increase of Myc in normal compared to tumour tissue (Supplementary file, Fig. **S1**)  Supplementary Information
Genes (25): ACKR3 ATF3 BCL6B CEMIP2 CHIC2 ELL2 FAM110C FOSL2 JAM3 JMJD6 KCTD20 KDM6B LMNA NFATC2 NFKBIA NUP153 PDLIM2 PEA15 PLK2 RLF SAP30 SERPINB8 SHC1 STARD13 STAT3

Column: 41598_2023_38681_MOESM1_ESM.pdf-320-Unnamed_0
Caption: statistically significant increase of Myc in normal compared to tumour tissue (Supplementary file, Fig. **S1**)  Supplementary Information
Genes (16): ADAM17 CGAS FCHSD2 FRMD8 NDEL1 NFATC1 PAK1IP1 PDGFB PELI1 PER2 PIP4K2A POLR2D RALGDS SH3BP5 STK10 THBD

Column: 41598_2023_38681_MOESM1_ESM.pdf-321-C15orf39
Caption: statistically significant increase of Myc in normal compared to tumour tissue (Supplementary file, Fig. **S1**)  Supplementary Information
Genes (13): ADA ALKBH5 COL25A1 DNAJA1 DYSF ERG EXOC3L1 KCNE3 KLF9 PELO SIRT1 SLC15A4 ZBTB21

Column: 41598_2023_38681_MOESM1_ESM.pdf-321-ARRDC3
Caption: statistically significant increase of Myc in normal compared to tumour tissue (Supplementary file, Fig. **S1**)  Supplementary Information
Genes (23): APLN CAVIN2 ESAM FLT1 HNRNPA3 HTR1F INSR MAPK12 NAF1 NDRG1 NEMP2 PGAM4 PGM3 POLR3D RGCC RRAGA SEC14L1 SEH1L SLC35F1 UBA2 USP13 WDR75 ZEB1

Column: 41598_2023_38681_MOESM1_ESM.pdf-321-EPC1
Caption: statistically significant increase of Myc in normal compared to tumour tissue (Supplementary file, Fig. **S1**)  Supplementary Information
Genes (25): ARHGEF7 BARX2 CA9 CAMK4 CCDC102B CD34 CYB5A DAXX EHBP1 ERF ETV3 GEMIN5 GPR3 HEATR1 INTS6 NAF1 NETO2 PGAM4 PITPNC1 SIK1 SMTN TCAF2 TIPE1 YRDC ZNF281

Column: 41598_2023_38681_MOESM1_ESM.pdf-321-QSOX2
Caption: statistically significant increase of Myc in normal compared to tumour tissue (Supplementary file, Fig. **S1**)  Supplementary Information
Genes (23): BHMT2 BTG1 CALCOCO2 CYB5A EIF2S1 GDI2 INTS6 KCNAB1 LONRF3 MMRN2 NOP14 NOTCH3 NOVA2 NUAK2 PNO1 PPM1F PPP1R15A PRPF4 SH2D3C SLC25A43 TIE1 TLCD3A ZNF395

Column: 41598_2023_38681_MOESM1_ESM.pdf-321-ZCCHC2
Caption: statistically significant increase of Myc in normal compared to tumour tissue (Supplementary file, Fig. **S1**)  Supplementary Information
Genes (22): ADGRL4 ARHGEF7 CDH5 CNN3 DEDD F2R FDPS GALC GPATCH4 HBB KCNE3 LDB2 MAFF PLVAP PWP2 RBM12 RSL1D1 S100A12 SRSF7 WAC YME1L1 ZBTB2

Column: 41598_2023_38681_MOESM1_ESM.pdf-321-PRPS1
Caption: statistically significant increase of Myc in normal compared to tumour tissue (Supplementary file, Fig. **S1**)  Supplementary Information
Genes (24): APLN AREG BHMT2 CDK18 EBF1 EIF3J FAM43A FRMD3 HAT1 HILPDA KCTD15 KPNB1 LEPROTL1 NUP98 PABPC1 PAIP2 PFKP PUM3 RAP2A SCARB1 SGCB SRSF3 STC2 TIMP3

Column: 41598_2023_38681_MOESM1_ESM.pdf-321-P4HA1
Caption: statistically significant increase of Myc in normal compared to tumour tissue (Supplementary file, Fig. **S1**)  Supplementary Information
Genes (23): ARAP3 COL5A3 DAB2 DPYSL2 ERRFI1 GJC1 INSR NAA15 NUAK2 OPTN PDK1 PLEKHA2 PRMT5 RPS6KA5 SARAF SCARF1 SKIL SPIDR SPRED2 SWAP70 TAF4B TCF4 TMIGD1

Column: 41598_2023_38681_MOESM1_ESM.pdf-321-RBM12
Caption: statistically significant increase of Myc in normal compared to tumour tissue (Supplementary file, Fig. **S1**)  Supplementary Information
Genes (24): ADCY4 ADM BMP2 BNIP3 CD36 COL21A1 ENPEP GJA4 IL6R KCNK3 KLF9 KLHL20 LEPROTL1 MAPT MYCT1 NAA15 NETO2 PABPC1 PLPP3 PLVAP PRPF4 PTP4A1 SHROOM4 ZEB2

Column: 41598_2023_38681_MOESM1_ESM.pdf-321-SLC16A1
Caption: statistically significant increase of Myc in normal compared to tumour tissue (Supplementary file, Fig. **S1**)  Supplementary Information
Genes (24): AGO2 ARHGAP42 CASP7 COL21A1 DLL4 DOCK6 FYN HIC1 HNRNPF JAM3 LRRC8A MAPT MSH6 PEAR1 PITPNB PRPF38A PWP2 RSL1D1 SASH1 SCARB1 SIK1 TCP1 TNFRSF4 UBA2

Column: 41598_2023_38681_MOESM1_ESM.pdf-321-EIF3J
Caption: statistically significant increase of Myc in normal compared to tumour tissue (Supplementary file, Fig. **S1**)  Supplementary Information
Genes (24): ADRA1B BHLHE40 CDKN2B DCLRE1B DOCK6 FDPS FHL5 FLT4 FRMD3 GPATCH4 HNRNPU KHDRBS1 MYCT1 PHLDA1 PLPP3 PLXNA2 PPP2R2A RASGRP3 RBM7 RHOJ SHMT2 UBE2J1 WAC WWTR1

Column: 41598_2023_38681_MOESM1_ESM.pdf-321-SCARF1
Caption: statistically significant increase of Myc in normal compared to tumour tissue (Supplementary file, Fig. **S1**)  Supplementary Information
Genes (23): ABCE1 CDK17 DNAJA1 EGR1 FAM219A FLT4 GEMIN4 GPR135 HYAL2 MPI NOS3 NOVA2 OPTN PAIP2 RERGL RGCC RPS6KA5 SLC35D2 SOX17 TIMP3 TMIGD1 TYMS WDR3

Column: 41598_2023_38681_MOESM1_ESM.pdf-321-Unnamed_0
Caption: statistically significant increase of Myc in normal compared to tumour tissue (Supplementary file, Fig. **S1**)  Supplementary Information
Genes (13): ALKBH5 EXOC3L1 GART GPR3 HYAL2 MAPK12 NONO PCDH12 PRMT5 PTPRM RBM15 SIRT1 SLC25A32

Column: 41598_2023_38681_MOESM1_ESM.pdf-322-STAT3
Caption: statistically significant increase of Myc in normal compared to tumour tissue (Supplementary file, Fig. **S1**)  Supplementary Information
Genes (26): CEMIP2 DCLRE1B DPYSL2 ETS1 FILIP1L FOSB FOSL1 GNA13 GTPBP4 HSPA14 MB21D2 PCBP1 PIP4K2A PLEKHG1 PPP1R15B PRPF38A PYGL RBM15 RSU1 SDE2 SEC14L1 SERTAD1 SH2B3 SHC1 TRA2B UBC

Column: 41598_2023_38681_MOESM1_ESM.pdf-322-KLF6
Caption: statistically significant increase of Myc in normal compared to tumour tissue (Supplementary file, Fig. **S1**)  Supplementary Information
Genes (26): CALCOCO2 DUSP1 DYRK3 ETS2 FOS KCNE4 KLF4 KLHL20 NFKB1 PHF13 PLK2 POLR2D PRDM1 PRMT2IP PRXL2C PTPRE RBM8A RHOB RIOK1 SAP30 STK10 TLNRD1 TSR1 TYMS URB2 UTP25

Column: 41598_2023_38681_MOESM1_ESM.pdf-322-ABL2
Caption: statistically significant increase of Myc in normal compared to tumour tissue (Supplementary file, Fig. **S1**)  Supplementary Information
Genes (25): CAMK4 CDC42SE1 CFLAR CGAS CSGALNACT2 DUSP14 DYSF EMP1 FCHSD2 FYN GIMAP5 LYAR MCMBP MEDAG NOLC1 PDK1 PLEKHA2 POLR1E RAI14 RALB RNF19A SGK1 SPRY1 TNFRSF10A UBE2J1

Column: 41598_2023_38681_MOESM1_ESM.pdf-322-EIF4A1
Caption: statistically significant increase of Myc in normal compared to tumour tissue (Supplementary file, Fig. **S1**)  Supplementary Information
Genes (26): ACBD3 BCL6B BYSL EPHA2 ETV3 F2R FOXC2 HNRNPA3 MAT2A MSANTD3 NRP1 PDE4B PPP1R18 PTP4A1 PTPN12 PXDC1 RGL1 SEC23A SERPINB8 SPIDR SPRY4 SWAP70 SYDE1 TAF5L TAL1 TBCCD1

Column: 41598_2023_38681_MOESM1_ESM.pdf-322-PLK3
Caption: statistically significant increase of Myc in normal compared to tumour tissue (Supplementary file, Fig. **S1**)  Supplementary Information
Genes (26): ACKR3 ARID5A BNIP3L CALD1 CHD1 DDX50 ELL2 ELOVL5 EPC1 GALC HIVEP2 IL6R ITPRIP LATS2 MCAM MYADM PER2 PIEZO1 PRPS1 RNF145 SERTAD2 SLC16A1 STARD13 TNFAIP3 VIM WDR43
